Paper: PMC12934204
Gene lists read by software from the paper's tables and supplementary files (Rummagene). Names were converted to human gene symbols, whatever the organism studied; row order is not kept.

Column: v1.xml-TABLE_1-Gene_name
Genes (15): H2AZ2, MYADM, FLOT1, PAPPA, CD63, CD82, OLFML2B, IFITM3, PTTG1IP, C8B, SNX17, TPBG, TMEM106B, STC2, MXRA8

Column: v1.xml-TABLE_2-Gene_name
Genes (34): H2AX, AHSG, H2BC26, FEN1, LAMB2, H1-2, PLTP, MOGS, AGRN, C9, C5, TSKU, TAF15, CD82, HMCN1, H2BC12, NTN4, SERPINA10, H1-5, FST, SV2A, LOXL2, AMBP, H2AZ1, APOA1, FKBP10, H2AC1, H1-4, NRG1, GPC1, ITIH2, APOA2, HSPG2, OLFML2B
